Paper: PMC2755091
Gene lists read by software from the paper's tables and supplementary files (Rummagene). Names were converted to human gene symbols, whatever the organism studied; row order is not kept.

Column: v1.xml-Table_1-Family
Genes (44): CCL11 CCL13 CCL14 CCL15 CCL16 CCL17 CCL18 CCL19 CCL2 CCL20 CCL21 CCL22 CCL23 CCL24 CCL25 CCL26 CCL27 CCL28 CCL3 CCL3L1 CCL3L3 CCL4 CCL4L1 CCL4L2 CCL5 CCL7 CCL8 CXCL10 CXCL11 CXCL12 CXCL13 CXCL14 CXCL16 CXCL17 CXCL2 CXCL3 CXCL5 CXCL6 CXCL8 CXCL9 PF4 PF4V1 PPBP XCL2
